Paper: PMC9871034
Source: Rummagene, which extracts columns of genes from supplementary tables. Genes are given as human symbols even where the study used another organism, and not in the table's order.

Column: 41598_2023_28567_MOESM1_ESM.xlsx-Table_S2-Table_S2_-_Quantitative_results_for_efficiency_values_of_each_primer; 41598_2023_Article_28567.nxml--Name
Caption: generated or analyzed during this study are included in this published article and its **supplementary information**  Supplementary Tables
Genes (11): DUSP6, GAPDH, DUSP1, DUSP9, DUSP10, DUSP16, DUSP7, DUSP5, DUSP8, DUSP2, DUSP4
